Source: Rummagene, which extracts columns of genes from supplementary tables. Genes are given as human symbols even where the study used another organism, and not in the table's order.

Genes (1951): COX6A2, PRMT8, FUT6, LOC728743, KRT85, TMEM59, GUCA2B, DUOXA2, KMT5C, CYP17A1, NAA20, PEAK1, ZNF234, ZNF814, GPR26, HBZ, CNMD, OAF, SLC25A47, PDX1, KCP, RPAP3, LCN8, FIP1L1, DTD2, SMTN, RGS11, MCM9, GJB5, TM4SF5, PLIN4, GCNT3, C4BPB, PRPH2, CRYBB1, TBXA2R, PPIL4, FMN2, TRAPPC9, WTIP, GDPD1, PLVAP, NPW, BAIAP2, SLC29A4, PXK, TSSK6, RASL10B, TNNI1, ANKRD24, KANK2, TIA1, ZNF439, TMEM267, ADAMTS13, SIGLEC8, NOC3L, PLXNB3, ZNF219, HTR3B, KIZ, IFITM10, FOXJ1, LAD1, GRIK1, TFF2, ODAD1, ACAN, LMNA, CCDC70, FTCD, MSLN, TIGD7, CRTAM, SNX8, CITED1, TEKT2, ZNF823, CAV2, GRSF1, C1orf50, SENP3, EMILIN1, PROP1, TGM7, TRMT11, ZNF446, ECM1, ZBTB6, SLC38A5, MYH6, PRMT3, GGPS1, RRP36, GLOD4, ATCAY, PTGIR, TRIAP1, TBX2, CACNG5, SCTR, EVPL, POLL, RALA, RAB3IL1, LAMC2, ZNF432, C1QTNF1, LRRC3, CPLX3, AMHR2, LRTM1, MT3, MB, C16orf78, NHLRC3, HAMP, SHH, OVOL3, CACNA1G, ADM2, RTKN, CUL2, CDKN2AIP, SLC8A2, CRYBB2, TICRR, RPLP1, TTI1, NANOS3, KRT36, FAM181A, APOE, LACTB2, TSPO2, ERMP1, WDR11, PRKCI, C8orf76, C11orf16, PLA2G2A, ZBTB33, RSPH6A, ASPNAT, ANKHD1, HOXB5, DDX51, CHD5, CCDC154, ZNF425, HOXC11, SPPL2A, DIPK1B, PLTP, RIMS4, RAB11FIP2, CARNMT1, ITGB4, DLEC1, POC5, CFC1, DNAH17, SYDE1, ZNF805, USPL1, COL7A1, DNAJC19, TUBE1, TMEM229B, KRABD4, ACTL6A, TCF15, NBPF20, STK11, CLCNKB, JAG2, MFGE8, LGI4, NAPSA, KRTAP5-8, LIAS, ISM1, VWA5B2, KIAA1143, PACSIN1, H2BW2, CFAP58, SNX4, CABP2, ARMC5, CELA2B, GIPR, FREM1, MTIF2, PHETA1, SDC1, PRAMEF11, ABCB6, U2SURP, WNT4, CLDN5, WFDC2, POLDIP3, ARMC1, ZNF469, LZTS3, HSPA12B, MTSS2, LTBP4, HS3ST6, FAM186B, MAP3K10, SOCS4, CKMT2, VSIG2, SLC25A13, MLLT1, GOLGA5, DROSHA, SYT8, EFCAB13, MAP3K7, MEIS3, PHYH, RBL1, ZHX1, AGT, GAST, DNAJC24, ERLN, PRDM8, DHX29, DDX52, TUBA4B, TACR3, CAAP1, MISP, HOXA7, SEC22A, DUX1, TEK, TDG, DCUN1D4, HCCS, MARCHF1, VCX2, NUP107, ZBED8L, SLC5A2, PNCK, PPM1J, DLL4, THUMPD1, TSSK2, SOX15, AMBN, CORT, KLK1, LRP5, RASL10A, PDE6G, FAM20C, ZNF205, SCGB3A1, BUD13, SUCLA2, ZNF587B, IPO7, TAF1A, MAPK8IP2, CHRNB2, HPS5, SCNN1B, ABCB9, PDIA2, XRCC3, ZNF624, SEPTIN12, CCDC33, RMDN2, SEMA6C, SLC35A3, TSKU, MYH13, MOK, PNMT, ABRAXAS2, ZNF383, DOC2B, P4HA3, WDR6, RNF31, SPN, TTBK1, SLC22A11, COX7B, MED19, OTOP2, SNAPC1, ARFGAP2, CAV3, UFM1, USP5, SGCA, ATOH8, HTR5A, NOX5, ZMYM1, PYDC1, SOCS5, LTV1, ENDOV, PRP4K, TTC36, SORBS3, PCDH1, MATN4, UBE2Q2, TNS2, ZNF25, HEATR3, BARHL1, ODF1, AHDC1, PXDC1, PTGES2, ESS2, TSR3, KCTD18, ANAPC4, ODR4, MRPL19, ANKS3, PRELP, YLPM1, WDR75, TMEM37, CRMP1, RPS6KL1, FBXO43, NDUFS1, GXYLT1, TRIM50, IGFN1, NCR2, REV3L, RARS1, PPP1R3F, OMA1, RTEL1, HOXA10, TLX2, ITPKA, ZBTB24, KLK12, CLDN11, PDHB, SMARCA5, SUMO4, PCSK9, CREB3L1, PIGQ, CRYGC, ZNF12, OGDHL, PNPLA5, MGAT5B, EFR3A, TRPV4, GOSR1, MSANTD4, SCNN1A, SNX30, SLC26A1, WDR93, APLNR, ARAP3, TRH, TMTC4, HAUS1, FAM76A, PCDHA5, TSNAXIP1, SMOC1, ZFP62, HSD11B1L, BANF2, H1-1, GIN1, CHLSN, MRM1, MYLK2, TPRKB, CRABP2, CHDH, NOTCH3, ARVCF, TMEM63B, ADO, CST2, SYT2, BTBD19, BBOF1, MAPK15, HMGB4, UBXN8, FAM53A, SLC6A13, LPIN3, NDUFA8, SHISAL1, ATP4A, WDSUB1, ACTRT2, CEACAM19, FRMD1, HKDC1, TCAP, TPSAB1, EDN2, POMC, UPRT, ADRA1D, HMG20A, CFAP69, CCDC59, GCGR, MDGA1, ZNF140, FBXO2, NUP35, UNC5B, SPDEF, IFI27L1, FABP6, TNXB, RECQL, UMAD1, MAPK12, HSF4, SLC27A5, CYP2A6, SOCS6, FBXO8, LYPD5, ANGEL2, SH2D4A, TATDN1, FGF3, PIGH, ZNF236, ITIH1, GUCA2A, ZNF358, YBX2, SLC33A1, CHRNG, EPOP, TTLL10, PLEKHG4B, HCFC2, TRIM52, TLR7, AASDH, TCEAL8, TMEM181, CASKIN2, USP16, PRSS22, CLEC14A, SHANK1, SALL4, GALNT17, CMA1, SNAI1, LRRC40, TPPP2, OSBP2, BCAR1, UCHL1, PCDHB3, ZFYVE26, SLC26A2, ANKRD53, DUSP21, GNB3, RGL3, VARS1, RBBP8NL, TMEM8B, CNIH2, KRT8, TOGARAM1, ZSCAN21, ENOPH1, ERN2, TAL2, ENPP7, PRB1, DNMT3L, POLR3F, RWDD4, RBP2, TTC9B, EFNB1, ZMYM4, PARG, WNT10A, TMEM179, RCN2, LYZL4, AQR, GHRH, ADAMTSL2, NGF, RGR, IL36R, MAN2C1, POLE3, SLC45A1, CDRT15, C1QL1, PRG3, GATA1, POLN, SULT4A1, INAVA, LTB4R2, HTR6, DENR, NCEH1, METAP2, CFAP65, CIDEA, CALML5, C10orf95, MTX2, SPACA4, ALDH4A1, LARP4, APOC3, FEV, WDR36, REXO1, MDFI, VPS41, GCAT, COMMD2, CTRB2, PRODH2, FNDC8, TMEM132A, ZNF14, CNTD1, MSANTD2, RBM12B, SYT5, IDUA, MRPS23, FIBCD1, CLCN1, HPS3, ADAMTS7, ACTR6, RHOD, TMEM59L, OR10H1, ADGRB2, SYP, AK6, CRIP2, NIPAL4, BCAS2, PCDHAC2, MUC2, TRAPPC13, NEURL3, KIFBP, LMAN1L, NEUROG1, TIGAR, CRIM1, ZBTB26, NACAD, SLC6A9, MRPL55, PCDHGA1, ZNF302, PCDHB11, MYL4, KCTD17, HPS6, AK8, CCDC85A, PHAX, EIF3C, TBCCD1, ZCCHC7, CFAP206, WDR62, SLC38A9, RNF208, PQBP1, ACTL6B, TATDN3, DMXL1, ZNF322, NDOR1, CD248, GNAT1, WHAMM, SSTR5, VWCE, SCARF2, IFNA17, OSGIN1, MRPL13, NIP7, MIA3, KRT9, MLXIPL, PRRX2, MYL11, DRC4, PRMT6, TEAD2, EGFL7, RINT1, KHDRBS2, XPA, LCN1, ASTE1, FBXO44, CUL5, PDZD7, METRN, RRN3, B3GNT3, ZNF813, TAF5, C3, ETAA1, NFYB, OTX1, DLGAP3, C17orf58, CR1L, NPPA, NPR1, RNF212, PLEKHN1, GORAB, NPM2, ERCC5, ACVRL1, STAC2, SERINC5, CHRD, RNF151, POLR3B, HSPB2, ALPP, PAEP, ZNF136, INTS6L, CAPN7, CCN5, HSPB3, MAST1, VAX2, SLC18A3, SLC16A8, EVC, KRT19, MICU2, MORN1, DRD5, BARX1, RPL26L1, GJB1, MCAM, LRRC47, CD209, COPS2, DTX3, EXOC1, KREMEN2, TLX1, ANXA6, AP3M1, FFAR1, MTREX, FAT2, ASIC4, RAD54L, IQCF6, PAXBP1, RPP38, CACFD1, PCSK1N, NACC1, RBM18, KCNA7, ATG4C, ACY1, PRM3, SLURP1, SLC30A3, SLC34A1, UBP1, NLE1, APPL1, GATA6, EXOC3L4, HTR1A, SHB, LACRT, SLC9A3, DRC5, PPIL1, BMP1, MMP11, CALB2, LUZP4, ATP10D, GPATCH11, PTPN5, ANKRD60, SYNGR4, NPAS1, GPT, NAA16, GATA4, NUP155, CA7, GPR143, FOXN1, SOX14, TSPAN1, PGGT1B, ITGAV, PBX3, AZIN2, PRMT9, NRIP1, PPP2R5E, KANSL2, INO80B, PCDH12, BARX2, GGTLC2, FYCO1, ITIH6, ARR3, IWS1, PRKRA, CRYBG3, APC2, CACNG1, ALX3, NPPB, ARSL, SLC4A3, NRSN2, CCNT2, TMPRSS5, NYX, FSAF1, ZNF598, ZNF366, TRMT61B, FUNDC1, SSC5D, GSG1L, CPOX, MYT1, KCTD3, LIM2, KIF19, TENM3, GJA3, GDF5, SCT, CXCR5, SRL, RBM28, ZNF26, ZNF184, SLC52A1, BET1, HPCA, MYH14, LBX1, OPN4, NAF1, CACTIN, EXO1, SNRPB2, GOLT1B, KHDC3L, NIPSNAP2, PTER, AGO3, CACNB1, DNAJC2, FGF6, NOS2, MPP1, SORCS2, TBC1D32, MGA, NTN3, ANKMY2, TRAPPC10, FCN3, ATF2, TRARG1, SLC6A18, TRIM17, BOD1, ARHGEF37, MYOD1, ZBTB41, ABHD18, GPR137, GRIN3B, KRT81, SPATA3, SLX9, SPX, DDN, HLA-DQB2, IL17F, ADAMTSL5, PPP1R8, METTL18, PKP3, LGI2, CHRND, HEYL, TIMM9, NEMF, SRFBP1, CARD10, G2E3, ZNF853, DDX55, BSND, LURAP1, LRRC45, DUSP15, PALM, FAM187B, CHAC1, NIFK, DOC2A, HOXD9, NIF3L1, NTF3, SS18L1, SPRR2G, SP5, HID1, ZBTB3, CDYL, ANKFN1, TTC14, MRPL42, SHLD2, CDR2L, ACR, NTRK1, SLC6A17, EGLN2, ART1, ARSI, PYCR1, CLBA1, PPIL6, RTN4RL1, IL34, TMEM184C, GNRH2, LTN1, QTRT2, PRR29, FAM167B, P3H3, CCL22, SEMA5B, RPL3L, NKAPD1, RECQL4, LIPT1, TASOR, NPFFR1, COG3, TMEM255B, TBX10, MYADML2, CEP15, ADIPOR1, RET, MYRF, SMIM24, MUC5AC, MLN, SAMD10, COG6, SLAMF8, INPP5J, DDX46, CLEC2L, SACK1F, KCNF1, POGLUT1, OPRD1, HMCN2, MGAT3, CAMSAP3, GPR37L1, MARCHF3, SAXO4, CETN3, MIS12, IHH, WNK2, STX1B, UBE2E2, SACK1A, C19orf73, TLE6, SRRM3, AIMP1, PSD, CFAP410, GRID2, APOA4, NPBWR1, UBR7, RNF207, PCSK4, MSI1, PRKAR1B, SLC25A22, HOXA6, ZNF566, PTCRA, CAMK2A, EAF1, RGS6, GNG3, NSRP1, ZNF277, FUBP3, CCL1, B9D1, LHX1, KCNJ4, APOA1, PLA2G2D, DDX5, SART1, SLC22A7, EXTL1, F11, KIF7, TMEM61, SPINK4, C6orf15, CMTR2, SLX4, DMTF1, HPF1, CLN5, ALS2, METTL15, OR10J1, MTERF3, SUN5, KISS1, MFAP4, CHST8, C20orf204, PRDM12, AANAT, PLEKHA6, TFEC, CCDC9, EPHB3, SLTM, REV1, TMPRSS15, COL26A1, MUC3B, HROB, ATG14, EPHA10, FEZ1, CCL24, EPAS1, MYOZ1, ZCCHC10, CDH16, PSPN, RASGEF1C, HAAO, DIS3, POU5F1B, SSTR3, MIB1, DENND1B, ARHGEF4, MYH7B, ATN1, FAM178B, ZNF573, LPO, RCOR2, PRB3, KRT33A, RPF1, JSRP1, AMN, SLC39A5, NIPSNAP3A, DACT3, NFIX, CRLF1, ZMYM6, SFTPC, CETN1, NECTIN1, ARHGEF3, CCAR1, CRYAA, CEP120, METTL14, CHPF, ZBTB21, CADM3, FAM3D, DISP3, TIAM2, GJA8, TGDS, CYP2W1, TBC1D31, FOXO6, S100A16, ZAN, DPEP1, ETV4, CATSPERH, NKX2-8, MMP17, UBE2V2, SMIM1, VRTN, EIF2S1, GMEB1, FGF17, SHF, SCD, ARHGEF16, ANKRD2, CCDC112, AASDHPPT, ADAM11, MIOX, SPRN, BBS7, KLK3, COA5, RHCG, CDC23, WDR3, THOC2, CDHR2, IBSP, FUT5, CDV3, CACNA1F, HRCT1, MRC2, PTMS, GTPBP8, EID2, SAMD14, HEATR5B, TMCC2, TTR, ELN, LIMS2, CLDN9, GIPC3, AMMECR1, APOOL, CACNA1H, ZNF600, RHBDF1, SUPT7L, ECEL1, DFFB, PRPS2, SARDH, DCLRE1C, LYPD1, CITED4, ZNF764, ACY3, GNL2, MTPAP, EPM2AIP1, VEZT, NR4A1, FNDC10, HACD2, TTLL9, TUT1, LYPD3, SEZ6L2, NECTIN4, CTXN1, FBN3, C9orf50, DUSP26, SPAG11A, SLC39A10, CRTC1, DYRK1B, PNMA8B, TMEM184A, AVPR2, ZER1, CCDC91, MRPS35, ESRRB, OPTC, CYP20A1, PAQR3, AMBP, SLC25A32, VWA7, FBLN2, CALY, IL38, KRT3, SERPINA4, SMIM20, NUP43, QTGAL, VPS26A, ASPDH, PSG5, TAMALIN, DLK2, FGF23, ZNF317, NAA35, PRPF38A, PKMYT1, GPR32, PDCD1, MEDAG, DMBT1, THAP1, PKD2L1, AMELY, ZNF777, MAP4K3, CARMIL3, ZNF280C, CEP290, GPC4, PDE6A, TMEM132C, C17orf75, ONECUT3, MTRES1, MAT1A, ELK1, MALT1, KCTD19, GIP, PMEL, REC114, C3orf38, HES4, ANGPTL4, WFDC8, CDC34, GDF2, PCDHB12, KIF12, FOXP3, FAM110D, NR0B2, SBSPON, ADRA2C, ADAMTS14, TEDC1, PPP1R9B, FANCA, RSPO1, IFT80, AJM1, ADAD2, DBH, SHPRH, PEX1, F2, DRD2, ZCCHC9, PRELID2, DNAH2, RAX, TMEM132E, BBS10, PSCA, CCL21, TRPM5, FAM153A, APLN, CCDC182, THY1, MASTL, HOXB7, FGL1, UTP3, FAAP100, NUTM1, GTF3C3, WFDC3, SMC5, SPATA31G1, CPSF3, MIA, CPXM1, UGDH, XAGE3, ZNF627, PRSS2, ZNF623, TSPAN10, KRTAP5-9, HSPB9, TMEM128, BOC, KNDC1, C19orf47, ULK2, POLI, KCNK16, DLL3, RXRG, ALDH3A1, GIT1, SNX22, EID3, MED17, NEURL2, IGSF9, HS3ST4, MYOM3, TMEM74B, LRRC4B, SLC22A8, PMPCB, PDHA2, FREY1, LCORL, CBLL1, HIBCH, RFK, SFR1, PI16, NNAT, SNCB, KEL, TRIM44, HAUS3, CPNE7, SUCLG2, ZNF304, PRSS8, FAM221A, PEBP4, SCN4A, SPMIP4, REM1, QPCTL, LHX3, NDUFV1, DUSP9, LRRC58, EXOSC10, CD320, CACNG2, TBC1D21, PIGF, RASAL1, C2orf81, NCS1, SHC2, TOX3, SPEM1, S100A1, TOP2B, LYRM7, RHO, CDH2, IGFALS, FZD9, FJX1, PAK1IP1, TMEM38B, ARL14EP, ACP4, PCDHB13, HSPG2, ADNP, SOX10, ACKR1, CHRDL2, CASP8AP2, TASP1, ZNF565, ZNF408, ST3GAL3, FGA, EVX1, ESF1, EPN1, HDGFL1, RWDD3, CLDN17, WDR5B, GLCE, NOTUM, RAB9A, TXNDC2, MESP1, AVPR1B, CTSO, DLX6, OBP2A, C3orf22, KIFC3, OR1F1, SDHD, YRDC, CAST, PHF2, OXT, SLC5A11, ZC2HC1A, GPR20, ZNF45, ZSCAN16, IGH, ANO7, HOXD12, SPSB4, RAB17, HAUS6, SPPL2C, NUDCD1, HAGHL, TPSD1, SLC5A5, PSMD12, RARRES2, CPNE6, BCAM, RCC1, RRP15, LOC730098, RNF170, MIER3, NRARP, EBAG9, DPF1, KIAA1755, ZNF324B, HPN, PRSS50, CKM, SPTB, TAF11, CEMP1, NFATC4, ZNF879, ACBD5, FAM216A, ROCK1, ATP12A, RHBDL1, GLRA2, TFF1, MORN5, DBR1, MARVELD3, SPRED3, PLCD3, FBXW9, C16orf86, ZNF587, HOXC5, TRMT10C, PALM3, NTM, CPLX2, DSCAM, MMP14, SPMIP9, NOL8, VPS37A, PDZD4, DHRS2, KBTBD8, MNMIP1, PURB, PCNX4, KCNQ2, ZNF224, GON7, RAC3, OBP2B, NXPH3, TYRO3, WDR82, PYY, POMGNT1, MEX3A, SPTBN4, CSNK1E, CBLC, TGM6, DAB2IP, MVD, KIF1A, DRC11, ABCC8, ESPL1, KCNS1, ZNF468, MAPKAPK5, FBXO17, PIGM, GLT8D1, ZNF92, CPSF1, NOBOX, NOVA2, LRCH3, MALL, SLC5A10, GOLT1A, MUC8, SMTNL1, MPHOSPH10, SCUBE1, RSKR, REEP2, PAGE1, TEX44, A4GALT, TMEM192, NKX2-5, OVOL1, NEK4, YTHDF2, ZNF320, MYBL2, GSTT4, MVK, HSPA1L, CDH7, TIGD2, EXT2, NLGN2, DDX20, DMWD, DHRS7C, WNT10B, PCDHA10, SLC38A3, MITD1, OMP, ALKBH8, ZNF195, GJD4, ARMCX5, PNPLA2, TERF1, ARHGAP23, EPHA8, XPOT, PCBP3, EML6, TERT, HMGXB4, PCYOX1, CEP170B, CCT6A, HGFAC, VWA3A, C16orf89, RADIL, TIMM23B, MAPK8IP1, PAGE4, CRTAC1, DEPP1, TSLIG3B, TMEM209, ELOA2, CDK8, KRT31, KLK2, GRB7, B3GNT4, GDPD2, CACNA1S, GPR150, LGALS13, CSPG5, LACC1, GFM1, ADIRF, VRK2, GRM4, NR5A1, HDAC10, EMID1, ACTL7B, CHST3, ESPN, YARS2, LY6G6C, LRRC71, BCAT2, ARC, PROM2, SNCG, RCN1, VPS13C, DDX19A, OTUD6B, ACTL8, AQP5, WFIKKN2, CAMKV, KLK4, NMUR1, TMEM52, MTRF1, ZNF223, TONSL, MMP15, DPYSL4, AMMECR1L, INTS2, SLC6A19, CIDEC, RAPH1, XPNPEP2, CTDSPL2, SLC6A11, LCMT2, TAL1, TCF12, PIGA, GPD1, GLI4, TMX3, LY6D, COL11A2, PACSIN3, PIBF1, DHDH, HOXA11, CFAP73, LHX5, TRNT1, ZNF700, CACNA1I, FSTL4, LZTS1, GRK1, SPMAP2, NEU4, PLEKHA4, SEMA6B, GATAD1, PKLR, ZDHHC6, CEND1, CHRNA2, CEBPG, C20orf173, ABCG4, DRAM2, PWP1, TMTC2, RNF43, IGFL1, PRAP1, LIN7C, SMIM15, PPWD1, ISLR2, BCL6B, SPC24, GALR3, SDHAF4, RAMP2, PCP4, GNG8, EVI5L, B4GALNT4, RNF215, TMEM135, CHM, LTBP3, PMS1, PLEKHG6, FOXS1, TPSG1, DNAAF2, SPP2, ZNF579, PERM1, ZNF684, PDGFB, NHERF2, DKK4, CDX1, CHAMP1, RIPK4, TAF2, AQP8, FERRY3, GHSR, FRMPD1, RDH16, SACK1G, PRM2, HNF1A, ZBTB17, MAPK8IP3, CCDC197, SLC22A31, SHANK3, WSCD2, TMPRSS6, GSK3A, DENND4A, GLP1R, ATAD3C, NPC1, CSDC2, TFB2M, PLA2G2E, OSBPL5, RS1, TRMT61A, CHRNE, TNNC1, ADGRB1, APOL5, RIOK2, VGF, SNTA1, KRT13, VPS37D, MRPL45, FOXB1, IRGC, RANBP6, GJD2, AIRIM, FGF21, SEH1L, SPRTN, SCAF1, KCNQ3, ATAD1, LLPH, NUPR1, EOGT, NMRK2, HACE1, LSM5, PSORS1C2, FAM171A2, PITX3, PLXNB1, CSE1L, SLC25A46, PRB4, CDX4, HPX, CRYBA4, INTS13, TSPAN9, CRB3, HAS1, ZC3H14, HRG, PAXIP1, KCNK9, NLGN3, PIERCE1, RHPN1, BRIX1, ANKRA2, IMPACT, ATF1, ATOH1, BUD31, CCDC42, CEACAM5, GPRIN2, ZNF644, CYP2D6, IL17B, SLC5A8, ASPHD1, ZNF2, PDSS2, PAX9, PHLDB3, NSMCE3, EID2B, PGC, E2F1, NES, MYL10, TEDC2, ICE1, AEBP1, ARHGDIG, ACTL10, APBB1, CDH1, BPIFA1, NBL1, EMILIN3, TMEM68, FURIN, SMIM22, WDR43, GJC2, MYL3, ADORA1, CLIP3, PLPPR3, PPP1R1B, IRF2BP1, TRIM65, TNNT3, PRIMPOL, TRIM68, WNT7B, RDH8, CTSE, PADI1, VASN, SLC6A7, ZNRF4, NOS1AP, ARTN, COL9A1, IL13, NSMF, BIRC7, MBIP, CUL1, NUTM2B, DRC7, NFKBIL1, SKIC3, ABCD3, TRMT1, ZNF559, GLTPD2, FXYD1, ZNF264, CALCB, RPS6KC1, NPAP1, ADAMTS8, BAAT, ZFP3, OARD1, KCNK4, CAMLG, CERCAM, OPRL1, CACNG4, ZC3H8, NOM1, ZNF141, CRYZL1, GABPB2, CIMAP1D, SCAF8, ACHE, RIOK1, CATSPERZ, ZNF260, PRPF39, CFAP107, RBM48, BAG5, C2orf42, CA9, FNDC4, CTSZ, SRPK3, NUDT15, DEGS2, KLC3, CCDC43, FAM131C, DMPK, GPN3, PYROXD1, CEP57, SHISA7, CDH15, DPY19L4, ANKRD13C, CCDC63, C4orf17, ZMAT1, BORCS7, HCN3, FLCN, GRIP2, TMPRSS4, CWC22, PIK3C2A, ZCCHC8, TMEM69, C11orf86, SPRY1, RBAK, MUC6, COPS4, CELA3B, DRP2, PINLYP, RAMP1, CWC27, UCN2, WDR55, MPPED1, MDK, RHOV, TNS4, SPTBN5, KRABD3, ROBO4, LRFN4, PEX11G, DCDC2B, MIGA1, ANKIB1, HNF1B, BRME1, CCDC78, INSRR, CNTN2, SLC13A4, TMTC3, SMC6, UQCRB, PEX11B, ARL1, SLC16A11, COX7A1, ANKRD46, TBC1D16, IMMT, FNIP2, GRIK5, NLRP4, FAM194C, PDHX, TADA1, ATL2, GPC1, SPAST, RGS16, NFS1, TAF1B, PLPP6, PLRG1, TENT4B, SLC6A8, DBNDD1, ALPG, NGB, AIRE, CLDND2, AQP2, EIF2AK4, MYBPC2, LRFN2, GLI1, DGCR6L, SAXO5, SEMA3C, TMA16, HCRTR1, GP9, SLC38A6, COMMD8, ALDH1A2, BRCC3, TRMT13, CDH22, EHD2, KCNN1, GALNT9, RXYLT1, PDIK1L, KANK3, TRIM15, SPACA9, DIRAS1, ZSCAN29, MFAP2, CACNG8, GBX1, KIF17, FKBP10, BPIFA2, KLK14, HMX1, ABRAXAS1, EXOSC6, CILK1, SPR, HTR4, PPOX, COMP, FASTKD3
Column: mmc3.xlsx-HightoInt_correlated_genes-Symbol

Paper: PMC8822299 (part 3 of 3)
